Paper: PMC7878838 (part 8 of 8)
Gene lists read by software from the paper's tables and supplementary files (Rummagene). Names were converted to human gene symbols, whatever the organism studied; row order is not kept.

Column: mmc3.xlsx-Tab_a-31_vs_11
Caption: across all transitions and their gene ontology (GO) and canonical pathway (CP) annotations (see **Table S2**)  Table S2. Differential Gene Expression (DGE) Analysis between Time Points in MONs and ORGs
Genes (977): AARS1, ABCA9, ABCC3, ABHD3, ABI3BP, ABLIM3, ACBD3, ACKR3, ACRV1, ACSL1, ACSS1, ADAM33, ADAMTS18, ADAMTS7, ADAMTS8, ADAMTSL5, ADCYAP1, ADGRL2, ADGRL3, ADGRV1, ADH4, ADIPOR1, ADM, ADM2, ADRA1B, AGR3, AGT, AIF1, AIF1L, AIFM2, AIFM3, AJUBA, AK5, ALDH1L1, ALDH1L2, ALG3, ALPK1, AMN, ANGPTL4, ANKRD1, ANXA1, AOX1, APCDD1, APOL2, AQP1, ARF4, ARFGEF3, ARHGAP45, ARID3B, ARL1, ARL4C, ARNT2, ARX, ASCL1, ASNS, ASPM, ASPN, ASS1, ATF5, ATOH1, ATP10B, ATP2B2, ATP2B3, ATP6V0D2, AURKB, AVPI1, AXIN2, B2M, B3GNT9, BACE2, BAHCC1, BARHL1, BCAM, BCL2, BCL3, BCL6, BCL6B, BEND6, BHLHE22, BHLHE40, BHLHE41, BLM, BLVRB, BMF, BOC, BST2, BTC, BTNL9, C11orf87, C16orf89, C1QTNF1, C1orf226, C4A, C4B, CA12, CA4, CALB1, CALB2, CALCB, CAMTA2, CAPG, CAPN6, CASZ1, CAVIN1, CBX2, CBX4, CCDC186, CCDC33, CCDC88B, CCDC9B, CCL18, CCNB1, CCND3, CCNJL, CD302, CD36, CD37, CD55, CD68, CDC20, CDC25A, CDCA4, CDCA8, CDH1, CDH11, CDH17, CDH6, CDHR3, CDK18, CDKN1A, CDKN2B, CEACAM1, CEBPB, CEBPD, CENATAC, CENPE, CENPF, CENPH, CENPW, CFB, CGNL1, CGREF1, CHAC1, CHAT, CHCHD10, CHD1L, CHD5, CHPF, CHST6, CLDN10, CLDN4, CLDN5, CLEC18A, CLEC18B, CLEC18C, CLGN, CLIC5, CLIC6, CLIP4, CLSPN, CMTM3, CNTN2, CNTNAP3, CNTNAP3B, COBLL1, COG6, COL15A1, COL16A1, COL21A1, COL2A1, COL4A6, COL5A2, COL6A3, COL9A3, COQ10B, CORO2B, COX6B2, COXFA4L2, CP, CPAMD8, CPEB4, CPLX3, CPM, CPNE5, CPNE7, CPT1A, CPXM2, CPZ, CRB2, CREB3L1, CRH, CRHR2, CROCC, CRTAC1, CRX, CRYAB, CRYM, CSF1R, CTNNA2, CXCL14, CXCR4, CYBRD1, CYP26A1, CYP27A1, CYP27B1, DCC, DCDC2, DDIT3, DDIT4L, DDN, DDR2, DDX60, DDX60L, DENND1B, DEPDC1B, DGAT2, DGKB, DGKG, DGKK, DHFR, DHRS2, DHX58, DIO3, DIRAS2, DKK2, DLGAP2, DLGAP5, DLL1, DLL3, DLX1, DLX2, DMGDH, DMRTA1, DMRTA2, DNAAF4, DNAJB4, DNAJC3, DOCK9, DOK5, DPPA4, DPYSL4, DSC1, DSC2, DTL, DTX3L, DTX4, E2F7, EBF1, EBF3, EDN3, EEF2K, EFEMP1, EFNA4, EFNB2, EGFL6, EGFL8, EGR1, EHD2, EIF4EBP1, ELAVL2, ELAVL4, ELF3, ELFN2, ELOVL7, EML6, EN2, ENPP5, ENTPD2, ENTREP1, EPB41L4B, EPCAM, EPHA7, EPHB2, EPHX1, EPPK1, ERAP2, ERG, ESPL1, ETS1, EVA1A, EVX2, F2RL1, F3, FAIM2, FAM107A, FAM110C, FAM163B, FAM181A, FAM221B, FAM3D, FBN2, FBN3, FBXL14, FBXL8, FEZF1, FEZF2, FGA, FGB, FGF1, FGF12, FGFR3, FGG, FIGN, FKBP3, FLNC, FMO1, FN1, FOSL2, FOXO6, FOXP2, FRAS1, FREM2, FRK, FTL, FUCA1, FXYD5, FZD1, FZD5, FZD8, G0S2, GABRA5, GABRR1, GALNT3, GALNT6, GAP43, GAS1, GATM, GBP1, GCGR, GCLM, GCNT3, GDF15, GDF7, GEM, GFPT1, GIPC2, GLDC, GLI2, GNA14, GOLGA3, GOLGA7B, GPC2, GPC4, GPNMB, GPR12, GPR149, GPR179, GPR26, GPR39, GPR50, GPR62, GPR78, GPRC5A, GPX3, GREB1, GREB1L, GREM1, GREM2, GRIP2, GRM3, GTPBP2, GTSE1, GZMA, HAS2, HBEGF, HDC, HELLS, HEPH, HERC5, HERC6, HERPUD1, HES1, HES6, HGD, HIC2, HIF3A, HJURP, HLA-B, HLA-C, HLA-F, HMCN1, HMGA2, HMGB3, HMGCS2, HMOX1, HNRNPL, HORMAD2, HOXA3, HOXA4, HOXB2, HOXB5, HOXB7, HOXB8, HOXD3, HPGD, HPN, HPS3, HPSE2, HS6ST1, HS6ST3, HSF4, HSPA6, HSPB8, HTATIP2, HTR1E, HTR2C, ICAM1, ICAM5, ID1, ID2, ID3, IER3, IFI30, IFI44, IFI44L, IFI6, IFIT3, IGDCC3, IGF1, IGF2BP1, IGFBP3, IGFBPL1, IL1R1, ILDR2, INAVA, INPP5D, INSM1, INSYN2A, IP6K3, IQGAP3, IQSEC2, IRAK2, IRF6, IRS2, IRS4, IRX2, IRX3, ISG15, ISM2, ITGAX, ITGB4, ITGB6, JADE2, JAG1, JAKMIP1, JAM2, JAM3, JMY, KALRN, KAZALD1, KCNA4, KCNA5, KCNA6, KCNE1, KCNG3, KCNJ2, KCNJ3, KCNK1, KCNK10, KCNK15, KCNK5, KCNK6, KCNQ3, KCTD15, KIAA0040, KIAA0319, KIAA1755, KIF12, KIF20A, KIF26A, KIF2C, KIF4A, KLF5, KLHDC7B, KLHL14, KLK1, KLK4, KNL1, KRT18, LAMA1, LAMA3, LAMC2, LAMC3, LAMP3, LARP6, LAYN, LBR, LCNL1, LCTL, LEF1, LFNG, LGALS3, LGI3, LGR5, LHX1, LHX5, LHX9, LIMCH1, LIMD2, LIN28A, LIN28B, LIPH, LIPI, LITAF, LMAN1L, LMNB1, LMNB2, LMO3, LMX1A, LONP1, LOX, LPAR4, LRATD1, LRP2, LRRC4, LRRN3, LRRTM2, LRTM2, LURAP1L, LY75, LYPD1, LYPD6B, LZTS1, MACROH2A2, MAGEH1, MAL2, MAN1A1, MAN1C1, MAOA, MAPK11, MCM2, MCM7, MCTP2, ME1, MECOM, MEIS2, MEX3B, MFAP4, MFSD2A, MGP, MGST1, MICA, MICAL2, MICB, MITF, MKI67, MKX, MLC1, MLXIPL, MMP23B, MMRN1, MN1, MND1, MOCOS, MPC1, MPZL3, MROH9, MRPL17, MSX1, MSX2, MTHFD2, MX1, MXRA5, MYBPC1, MYCN, MYH14, MYO1B, MYORG, NAAA, NAALADL1, NANS, NASP, NCEH1, NDNF, NEFM, NES, NEU1, NEUROD1, NEUROD2, NEUROD4, NEUROD6, NEUROG1, NFIA, NFIB, NFIC, NFIX, NGEF, NGF, NHLH2, NIBAN1, NIN, NKAIN1, NKAIN3, NKD1, NLRC5, NLRP1, NMRK2, NMU, NOL3, NOVA1, NOXO1, NPAS2, NPL, NPPA, NPTXR, NPW, NQO1, NR2F1, NR2F2, NR5A2, NR6A1, NRARP, NRL, NTNG1, NTSR1, NUAK1, NUPR1, NXPH4, OLFML2B, OLIG2, OLIG3, ONECUT2, OPTN, ORC1, OSBP2, OSTM1, OTOGL, OXCT2, PABPC1L2B, PADI2, PAG1, PALMD, PAPLN, PARD3B, PARM1, PARP12, PARP9, PAX3, PAX6, PAX7, PBX1, PCDH18, PCK2, PCLAF, PCNA, PCP4, PCSK1, PCSK9, PDE1C, PDGFB, PDK4, PDLIM3, PFKFB2, PFKP, PHLDA1, PIK3C2B, PIMREG, PITPNM2, PITPNM3, PKD1L2, PLA2G12A, PLA2G4C, PLCD3, PLEKHG4, PLEKHO1, PLIN4, PLK4, PLP2, PLPP3, PLXNB3, PLXND1, PM20D2, PMP2, POMC, POU2F2, POU3F2, POU4F1, PPARA, PPARG, PPARGC1A, PPFIBP2, PPM1K, PPP1R16B, PPP1R1B, PPP1R3C, PPP1R3E, PPP2R1B, PPP2R2C, PRAP1, PRICKLE3, PRKCA, PRKCB, PRLHR, PRLR, PRNP, PROCR, PRRX1, PRSS35, PRSS8, PRTG, PSMB8, PSMB9, PTCH1, PTGDS, PTGES, PTH2R, PTHLH, PTK2B, PTPN3, PTPRN, PVR, PXDC1, RAB3IL1, RAMP3, RAP1GAP, RASAL1, RASGRF1, RASSF6, RBFOX1, RBM15B, RCAN1, RCBTB2, RCC2, REC8, RELB, REN, RETREG1, RFX4, RGL3, RHBDF2, RHBDL3, RHOBTB1, RMI2, RPE65, RRAD, RRAGD, RRM2B, RSAD2, RSPO1, RSPO2, RSPO3, S1PR3, SALL2, SALL4, SAMHD1, SAR1B, SCARB1, SCARF2, SCFD2, SCG2, SCGN, SCIN, SCUBE3, SEC24D, SEL1L3, SERINC5, SERPINA1, SERPINA3, SERPINE1, SERPINF1, SEZ6, SFRP2, SFRP5, SFXN3, SGCG, SGMS2, SH3BGR, SH3GL2, SHFL, SHISA3, SHOX2, SIGLEC11, SIX1, SLC12A4, SLC13A4, SLC13A5, SLC16A6, SLC16A7, SLC17A5, SLC17A7, SLC17A9, SLC18A3, SLC1A1, SLC24A4, SLC25A48, SLC27A2, SLC27A4, SLC2A5, SLC30A3, SLC31A1, SLC40A1, SLC41A2, SLC43A1, SLC44A4, SLC45A2, SLC46A3, SLC4A5, SLC6A16, SLC6A20, SLC7A11, SLC7A2, SLC9A2, SLCO1B3, SLFN5, SLIT2, SLIT3, SLITRK3, SMARCA2, SMC4, SMOC1, SNAP25, SNCB, SNRPE, SNRPF, SNTB1, SNTG1, SORCS1, SOWAHA, SOWAHB, SOX1, SOX21, SP5, SP8, SPARCL1, SPHKAP, SPNS3, SPOCK1, SPRYD3, SPSB4, SPTY2D1, SQOR, SQSTM1, SRP54, SRPRA, SRSF3, SRSF7, SST, ST6GAL2, ST8SIA4, STAC2, STARD10, STAT1, STING1, STMN1, STOM, STRA6, SUCO, SULT1C2, SUMO2, SV2B, SVBP, SYN3, SYNDIG1, SYNE3, SYNM, SYT13, TAC3, TACC3, TACR3, TAF13, TAGLN3, TAP1, TAP2, TBL1Y, TC2N, TEAD2, TENM2, TEX15, TFAP2A, TFAP2B, TFAP2C, TFDP2, TG, TGFA, TGFB1, TGFBR1, TGIF2, THBS1, TIMELESS, TIMP3, TK1, TLE2, TLX3, TM4SF1, TMBIM1, TMED3, TMEM100, TMEM132D, TMEM132E, TMEM151A, TMEM229B, TMEM37, TMEM54, TMEM59L, TMEM63C, TMEM72, TMPRSS2, TMSB15A, TMTC1, TNC, TNFRSF19, TNR, TOP2A, TOX3, TP53I3, TPBG, TPD52L1, TRADD, TRAK2, TREH, TRH, TRIB3, TRIL, TRIM22, TRIM24, TRIM25, TRIM47, TRIM7, TRIM71, TRPV4, TSGA10IP, TSLIG3B, TSPAN10, TTLL10, TTR, TUBA4A, TUBB2B, TUBB3, TWIST1, TYR, TYRP1, UAP1L1, UBA7, UBE2C, UHRF1, ULBP2, UNC13A, UNCX, UTS2R, VAX1, VDR, VEGFA, VEGFB, VGF, VIPR1, VSIG1, VSTM2B, VWA5B2, WBP2, WFIKKN1, WFIKKN2, WLS, WNT11, WNT2B, WNT3A, WNT4, WNT5A, WNT5B, WNT7B, WNT8B, YIPF2, YTHDF2, ZACN, ZBTB16, ZCCHC7, ZFP36, ZFYVE16, ZFYVE28, ZIC1, ZIC3, ZIC4, ZMAT3, ZNF219, ZNF365, ZNF503, ZNF618, ZNF730

Column: mmc3.xlsx-Tab_a-Unnamed_12
Genes (269): ABCC3, ABTB3, ACTBL2, ACTC1, ACTG2, ADAM28, ADGB, AGT, AK7, ALDH1L2, ANGPTL4, ANLN, APCDD1, ARHGAP11A, ASF1B, ASPM, ASPN, ATF5, AURKA, AURKB, BARHL2, BHLHE40, BIRC5, BUB1, BUB1B, C1orf87, C5orf46, C6, C7orf57, CACNA2D1, CACNA2D4, CCDC170, CCNA1, CCNA2, CCNB1, CCNO, CD36, CDC20, CDC20B, CDCA2, CDCA5, CDCA8, CDHR3, CDHR4, CDK1, CDK2AP2, CDK5R2, CEACAM21, CELF6, CENPE, CENPF, CENPI, CENPK, CEP55, CEP78, CFAP300, CFAP43, CFAP46, CFAP52, CHGA, CHGB, CIMIP1, CIT, CKAP2L, CLXN, CNN1, CPT1A, CRYAB, CTSV, CXCL8, CXCR4, CYP1B1, DCLK1, DDIT3, DEPDC1, DIO2, DLGAP5, DNAH12, DRC1, DSC1, DTHD1, E2F7, ECT2, EDIL3, EMP1, ENKUR, EPHB6, ERICH3, ESPL1, FABP6, FAM216B, FAM222A, FANCD2, FANCI, FBN3, FGFBP3, FOXG1, FOXM1, FOXN4, GDF15, GNB3, GNG4, GPC3, GPRIN3, GRIA1, GRM8, GSTA1, GTSE1, GZMA, HASPIN, HELLS, HJURP, HK2, HKDC1, HMGCS2, HMMR, HMX1, HOATZ, HS3ST2, HS3ST3A1, HS3ST3B1, HSPA2, IGFBPL1, IGFN1, IGSF21, IL11, IL5RA, INHBA, INHBE, IPCEF1, IQGAP3, ISM2, KCND3, KCNK12, KIF11, KIF14, KIF18B, KIF20A, KIF20B, KIF23, KIF24, KIF2C, KIF4A, KIF4B, KLHDC7B, KNL1, KRT17, KRT19, KRT7, KRT81, L3MBTL4, LIF, LIN28A, LRP2, LRRC3B, LTBP2, LUM, MAD2L1, MCM10, MELK, MFAP4, MGP, MICAL2, MIS18BP1, MKI67, MMRN1, MS4A6A, MTFR2, MTNR1A, MYBL2, NALCN, NCAPG, NCAPH, NCKAP5, NDC80, NEK2, NFIA, NFIX, NNAT, NOS2, NPPB, NRN1, NT5DC4, NTM, NUPR1, NUSAP1, NXPH4, OLFM1, OPRM1, PARM1, PBK, PCDH10, PCSK1N, PCSK2, PCSK6, PIMREG, PLCH2, PLK1, PLK4, PMEL, POGLUT3, PRC1, PRPH, PRR11, PTH1R, PTPRN2, PTTG1, PTX3, RAD51B, RGS16, ROR1, RRM2, RUMY3, RUMY4, SALL3, SAXO4, SCN3B, SERPINA3, SERPINB9, SERPINE1, SEZ6L, SFRP2, SGCZ, SGO1, SGO2, SKA3, SLC32A1, SLC4A5, SLN, SMC4, SNTN, SOST, SP8, SPARCL1, SPC24, SPSB4, SRRM4, ST3GAL1, STC1, STIL, SYP, SYT4, TACC3, TBX2, TBX4, TEKT1, TGFBI, TH, TLCD3B, TMSB15A, TNC, TOP2A, TPPP3, TPX2, TRIB3, TROAP, TTK, TTLL10, TTR, TYR, UBE2C, UHRF1, UNC13A, UNC5A, UNC5B, USP13, VEPH1, WFIKKN1, ZWINT

Column: mmc8.xlsx-Tab_a-Gene_ID_of_gene_coding_for_TF
Caption: any time points, resulting in a set of 60 TFs regulating the blue module (**Table S7**)  Table S7. Transcription Factor Analysis Results for the Blue Module
Genes (59): ARNT2, BARHL1, BARHL2, CAMTA1, CSDC2, DACH1, DEAF1, DPF1, EBF1, EBF3, EOMES, ETV1, INSM1, INSM2, KIAA1549, KLF7, LHX1, LHX2, LHX5, LHX9, MEIS3, MYT1, NEUROD4, NEUROG1, NHLH1, NHLH2, NKX6-2, NPAS4, NR2F1, OLIG2, ONECUT1, ONECUT2, PBX3, PHOX2B, POU3F2, POU3F3, POU4F1, POU6F1, RGS11, SCRT1, SCRT2, ST18, TBR1, TERF2IP, TFAP2B, THRA, TRIM3, TUB, UNCX, ZFHX2, ZFHX4, ZIC1, ZIC4, ZNF248, ZNF25, ZNF365, ZNF536, ZNF821, ZSCAN18

Column: mmc8.xlsx-Tab_b-Gene_ID_of_gene_coding_for_TF
Caption: any time points, resulting in a set of 60 TFs regulating the blue module (**Table S7**)  Table S7. Transcription Factor Analysis Results for the Blue Module
Genes (40): ARNT2, BARHL1, CSDC2, DACH1, DEAF1, DPF1, EBF3, ETV1, INSM1, INSM2, KLF7, LHX2, MEIS3, MYT1, NEUROD4, NKX6-2, NPAS4, NR2F1, OLIG2, ONECUT2, POU3F2, POU3F3, POU4F1, POU6F1, RGS11, SCRT1, SCRT2, ST18, TERF2IP, THRA, TRIM3, TUB, UNCX, ZFHX2, ZIC1, ZIC4, ZNF25, ZNF365, ZNF536, ZSCAN18

Column: mmc8.xlsx-Tab_c-Gene_ID_of_gene_coding_for_TF
Caption: any time points, resulting in a set of 60 TFs regulating the blue module (**Table S7**)  Table S7. Transcription Factor Analysis Results for the Blue Module
Genes (12): DEAF1, DPF1, EBF3, INSM1, MEIS3, MYT1, NEUROD4, SCRT1, ST18, UNCX, ZNF536, ZSCAN18
